Paper: PMC3245328
Gene lists read by software from the paper's tables and supplementary files (Rummagene). Names were converted to human gene symbols, whatever the organism studied; row order is not kept.

Column: v1.xml-Table_2-Locus
Genes (7): HNF1A, LEPR, APOE, IL6R, CRP, GCKR, APOC1
